Source: Rummagene, which extracts columns of genes from supplementary tables. Genes are given as human symbols even where the study used another organism, and not in the table's order.

Genes (7): CCN2, CDK6, COL5A1, PDLIM4, SLC9A1, ST6GAL1, TIMP1
Column: 41746_2025_2282_MOESM1_ESM.pdf-10-Gene

Paper: PMC12855921
